Paper: PMC6353925
Source: Rummagene, which extracts columns of genes from supplementary tables. Genes are given as human symbols even where the study used another organism, and not in the table's order.

Column: 41598_2018_Article_37835.nxml--Gene
Genes (28): LCE1A FHOD3 OR8U1 CCDC30 CCDC43 ALOX15 NBPF1 CACNA1E GOLGA6L10 KRAS TP53 HLA-DRB1 PTEN KCNB1 GOLGA6L9 OR2T7 MUC12 DPP6 CTNND2 RB1 SLC5A11 HLA-C IDH1 MUC6 TUBB8B ALPP APC HRNR
